Paper: PMC11165868 (part 2 of 2)
Source: Rummagene, which extracts columns of genes from supplementary tables. Genes are given as human symbols even where the study used another organism, and not in the table's order.

Column: 12967_2024_5363_MOESM1_ESM.xlsx-Table_S6-Table_S6_Full_results_of_the_proteome-wide_Mendelian_randomization_and_sensitivity_analysis_in_replication_phase_2
Genes (1926): CHAD ENSA C1QTNF9 SEC31A EIF5 GCHFR CPM SEPTIN8 CLEC4M VNN2 PRG2 C1orf116 FUOM GLT8D2 IL5RA CA3 ITIH4 NINJ1 CDH6 KIRREL2 SERPINB8 PCDH1 GRP GNAS ISM1 BTD MPHOSPH8 MFGE8 IGF1R VAT1 SORBS1 GRN VWC2L CCN1 ABHD14B PIK3AP1 LTBR SPINK8 MMP13 OSTN NID2 XRCC4 BTC LPA MEPE MILR1 TFF2 VMO1 NUCB2 IPCEF1 FABP3 PTGDS PRKD2 IDI2 GHRL DPP4 SERPINE1 CAPN3 NAGPA MVK PRDX1 TNFAIP8 CSTB DKK3 CES2 OSCAR CA5A NELL1 IL7 SOD2 SUSD1 PSCA C6orf58 COL2A1 CST3 ART3 CEP152 TTR NFKB1 NRP1 C2orf69 ENPP6 CXCL10 MRI1 PKN3 S100A12 NCF2 GSTT2B RBKS ENAH RAPGEF2 ASAH1 SLC39A5 DNAJC6 RTBDN PDCD6 SMARCA2 BSG SEMA7A MAX C7 ARHGEF10 FAS CD74 EDDM3B IRAK4 TOP2B MYOM3 EPHX2 CA9 HSBP1 CXCL6 WFIKKN1 MITD1 MZB1 ARHGEF5 ARHGAP25 LILRB4 MEP1B SPTLC1 LAG3 MST1 SIGLEC8 OGN C1S ICAM2 CAT CD177 USP28 MAPK9 CCL28 GSTP1 CX3CL1 TXNRD1 RALB DYNLT1 SERPINF1 GGH CTSE LYVE1 INHBC VCPKMT GGT5 CFI ITIH5 CTRB1 NELL2 PLAUR MYOC IL15RA FGF2 KLRD1 TSC22D1 CPA2 SESTD1 FGFBP3 TNFRSF11B SPP1 KLK11 BLNK VTI1A HEXIM1 VSIG2 CPPED1 LBP FKBP5 IL22 C4BPB MAN1A2 TPMT SFRP1 ITPR1 CCL22 PPIE CGREF1 FHIT NFASC SEMA4D PLIN3 MPI QSOX1 FAM13A PIK3IP1 DSG2 HBEGF S100A14 CR2 ADAMTSL2 SEL1L CTSZ CD55 LYPD8 SV2A CLEC5A PGA4 EFNA4 SNX15 ZPR1 PPL ACP5 ZBP1 WARS1 IGSF8 PMM2 SLAMF6 FABP2 CCL14 AMBP TGOLN2 ACYP1 RABEPK LGALS8 THSD1 SAXO6 MSRA CPQ PLA2G15 IL7R MATN3 APBB1IP ICAM1 CD48 CLIC5 TNFRSF14 LAT2 THTPA LDLR CANT1 WIF1 TF SLIT2 ULBP2 LECT2 MTR FN1 MUC16 RBP2 MLN ENPP2 ANXA3 GALNT3 CEACAM16 SEMA3F ERI1 CRADD CYTL1 SERPIND1 TXNDC9 TDRKH C1QTNF1 EBAG9 CD300A DKK4 FXYD5 CHLSN FXN SH3GLB2 WASF1 F7 STK4 OMP DPP10 PLXNB2 KLK10 CHCHD6 LAIR2 AMY2B PINLYP IL32 CDH2 IL1RAP TTF2 PALM2AKAP2 CCL27 SPON1 GATD3 CD5L INPP1 CXCL13 CXCL12 GBP2 FCN1 SERPINA5 MYBPC2 SNX18 CLMP NAP1L4 CCDC50 ACY1 FCAR SIRPB1 CD27 COL3A1 DKK1 NFATC1 C2CD2L AMPD3 CNTN1 MSMB CYB5R2 ARB2A TCL1A ITGB2 TNFSF13 GUCA2A MGMT DPEP2 S100A13 NTRK3 ACP1 KIR2DL3 LPCAT2 LPO LTBP2 TACSTD2 CCL8 IFI30 PHYKPL SFTPA1 LRRC37A2 TEF OGA SF3B4 REG3A ADD1 KRT5 SORD DSCAM UNG PVALB PLXDC2 TEK CD58 IFNGR1 ERN1 PRSS27 STX16 SPINK4 HAGH AREG ITGB5 CIAPIN1 SETMAR NTF3 EFEMP1 MEP1A ANXA10 MELTF CD300LF SFRP4 PYDC1 HS3ST3B1 CA4 NRTN LONP1 NFKBIE PARK7 LRIG3 POMC PGLYRP4 IFIT3 TP53I3 NT5C3A WFDC1 ITGB7 SLA2 INSR BANK1 MFAP4 BLMH NPTX1 C1QL2 QDPR PARP1 ACP6 MUC13 HGF CHCHD10 NOS1 BID SSC5D SOD3 PADI2 CALB1 DAPK2 NFE2 PBLD FETUB TCTN3 CHMP1A FAM3B GPC1 RPL14 TRIM21 NID1 GSR ATOX1 ITGB6 HADH SUGP1 FADD YJU2 VSIG10 RILPL2 WNT9A ORM1 MMP12 CEACAM1 C8B NOS2 MIA FIS1 MET GIT1 VAMP8 PSG1 HAVCR1 TJAP1 KYNU PI3 ACOX1 VWC2 PDZK1 IL10RA RGMB BIN2 DTNB MESD ASPSCR1 TREML2 MCFD2 ICOSLG FCRL3 TIGAR C19orf12 RAB11FIP3 CCN5 ENDOU IL17RA PAM REG1B GNLY CNTN2 VPS4B PLXNA4 ANGPTL4 IL36A GLO1 SPESP1 LRG1 NCR1 EPS8L2 TANK CTSC SIGLEC5 COCH NPPC RBP1 EDIL3 FNTA PRAP1 FCER1A AMIGO1 SPRY2 NAA80 OSMR FLT4 AFAP1 IL16 NCAM2 MICALL2 CIT ECI2 TRIM25 IL1R2 PLA2G10 SKAP1 COMMD1 TNFRSF8 KRT19 DARS1 CCL23 NCAM1 COMT LGALS3BP SUMF2 INSL4 DDHD2 LMOD1 SLITRK6 PRDX6 HJV SORT1 TNFSF10 RGMA PTPRK FLT3 CLEC4G LUZP2 NMI ARG2 MATN2 IGFBP1 DBNL FSHB SEPTIN9 ERBB2 RRM2 DEFA1 SHISA5 PSME1 CEP43 FGFR2 NHLRC3 ECM1 HPCAL1 ATRN SPARC GPR37 LRIG1 CD244 NUB1 EIF2AK3 NECTIN4 SNX9 NEXN ARFIP1 TNFRSF4 MMP7 SELL FOXJ3 MYDGF KEL S100A16 CR1 ODAM SLC16A1 A1BG RECK SCG3 SLC4A1 TNFAIP2 AKAP12 AKT3 THBD ACOT13 CEACAM21 ATXN10 MCEMP1 DNAJC21 MAMDC2 EPO DDC SLITRK1 AP1G2 DNAJB6 RAB6A IL33R IST1 CDH17 ZP3 KDR METAP1D MTHFD2 THOP1 CD2AP CRELD1 LYSMD3 NPL MASP1 CCL2 LYPD3 NOTCH2 CRTAC1 PIGR FGF23 BACH1 LAMP1 TNFSF8 VCAN GUSB BPIFB2 TREH ENTPD5 CSPG4 LHB CELSR2 ADGRG1 LDLRAP1 REG3G CA2 KLB CHMP6 GALNT2 ACTA2 GIMAP8 GBP1 PTGES2 FAP PDGFA LXN CASP9 TEX101 LMNB2 POSTN SERPINA9 TRIM58 SMPD1 AGXT CD109 ITIH1 CEACAM19 SCRG1 HIP1 TXNDC5 MINDY1 COMP COLEC12 NEO1 LAMA4 TGM2 STAMBP TNFRSF1B TK1 LGALS3 ERP44 PTGR1 KAZALD1 PADI4 KIAA0319 TALDO1 MB CPXM2 LILRB1 CDH23 DEFB104B OLR1 DTD1 MSTN CREG1 PNLIPRP2 LRTM2 SEZ6L GIP RIDA CD226 SIGLEC1 TRDMT1 FCN2 CNP PIBF1 BAMBI GZMB AAMDC WASHC3 DECR1 VCAM1 PER3 F12 ROBO4 DAPP1 DNER TNFSF14 OSM BAG3 SERPINB6 CPVL BACC1 NPPB SERPINA4 GRPEL1 LAIR1 MTSS1 DNPEP ANGPT2 GP2 CTRL TBC1D23 NOTCH3 VEGFB DNAJA4 LY9 PDLIM7 CA6 ERC2 IL17F IL6R PTPRM TXN RASSF2 SUSD4 KIF1C CD200 PLTP DDI2 STC2 SULT2A1 FLRT2 FUT8 DCN PI16 CD86 ASPN CCL7 RIGI RETN TXNDC15 APOBR AKR1C4 ADAM8 GRK5 IL17RB ESM1 NUDT5 KIFBP GFRA1 RAB2B PNLIPRP1 IL6ST VAMP5 CDKN1A BMP10 EDAR NRP2 PLCB2 SPINK6 AMOTL2 ADGRE1 GFRA2 HMBS GART PTPRF CBS CLSTN2 C1QTNF5 CDHR2 UXS1 ANXA2 CD1C ITPA ENPEP ACVRL1 CA14 FCGR2A GPA33 PCDHB15 RNASET2 PMS1 PCSK9 KIT F2R BCL2 IGDCC4 KLK14 UBE2L6 FBLN2 LILRA6 SAA4 CCL18 PRCP SERPING1 F3 KYAT1 NPTX2 OMG COL9A1 GPNMB DDT PDCD1 DLL1 S100A4 SAMD9L CD101 TFPI2 HCLS1 SIRT2 XCL1 LEFTY2 SERPINC1 CDA IL4R BTN3A2 APOE ENPP5 ZBTB17 BCAM CA1 ANGPT1 TNFRSF11A SCARF1 PCSK7 GLRX5 SCG2 BRSK2 CALCB LILRB2 LZTFL1 TINAGL1 TIMP4 HMOX2 ALPP NT5E PTX3 TG STAT2 ADAM22 COL4A1 CCL26 ADM CD14 SAT2 CD164 VSNL1 EVI5 TFPI DCBLD2 ADGRD1 CD300E LILRA2 HS6ST1 RELT FCAMR RABEP1 LTA4H CENPF CCN3 SIAE BMP6 PLA2G2A ARHGAP45 CEACAM5 UMOD EGFR VEGFA KLK7 NPDC1 CXCL11 YAP1 IFNLR1 MAN2B2 FRZB NHERF2 CDH3 CLGN SCRN1 CACNB3 TNFRSF13C EFHD1 SLC39A14 BOC VWA1 APOA4 CDCP1 DKKL1 ACAN MGLL ENO2 TAB2 ERBB4 HAVCR2 ISLR2 FOXO1 NIT2 GLRX MMP10 BST1 PRKAR2A DTYMK EXTL1 SPRED2 GM2A EPPK1 EIF4G3 PDE5A ANXA5 EPHA2 NAGA CASP1 SERPINA6 WFDC12 CTSO BOLA2B ACY3 ABL1 FOLR1 SERPINH1 PSAPL1 TIE1 PRSS8 IL31RA OPTC IGHMBP2 CTSL SIGLEC9 MCEE GIPC2 PGF TGFBI SCARF2 SMOC2 BCAT1 CNTN4 TFF1 SH3BP1 HSPA2 PLPBP THBS2 DUSP29 CCL3 ASAH2 PDCD1LG2 ST6GAL1 SERPINI2 DPP7 OXCT1 EPHA4 F11R PLAT CTBS NADK CSF1 PSMG4 CD207 CFH CDHR1 CGA AGRP S100P MTHFSD COQ7 TRIM5 CRYGD NFU1 EIF2AK2 TNR BLVRB HRG CEMIP2 STXBP1 TIMP2 ATP5IF1 LY75 JPT2 LMNB1 NECTIN2 PSTPIP2 NCR3LG1 GZMH CTSD PENK MAPKAPK2 FGFBP2 BCAN SULT1A1 GFER GMFG SNAP25 PRG3 CTRC FAM20A TMEM25 GBP4 CEACAM8 LCP1 AXL CPE SCGN PEAR1 WFDC2 CCN4 MYO9B MUC2 ITGBL1 CLUL1 AMY2A REG4 ARSA DTX3 PRTN3 DAG1 SMPD3 SMPDL3A PTPRN2 CTSB AGT PACS2 ROBO1 GFAP AMIGO2 DBH OXT PAFAH2 DPEP1 SNCG TFF3 C1R CLEC10A SCGB3A1 B4GALT1 NT5C EGFL7 P4HB SERPINB9 CDH15 MAPK13 CTHRC1 TRAF2 TNFRSF6B TIPE2 VAV3 PRSS22 CSF2 KHK GPC5 CALCOCO1 AMBN C1QTNF6 ECE1 TREM2 CGB5 LAYN KLK3 LRPAP1 AGRN ANG GOLGA3 PROC CD4 ADAMTSL4 ADAM12 AFM CRTAM SBSN CRYZL1 CRNN ACRBP CRISP2 SCGB1A1 TACC3 BPIFB1 SHPK STX7 GP5 MSR1 CBLN4 LRP11 PDGFC SIRPA PDZD2 NAAA ATXN3 TIMM10 CNTNAP4 ADAMTS15 PLXDC1 CD7 ACHE HSPG2 GPR158 PCDH17 CCL4 EPHB4 APCS INSL5 IFNGR2 DCXR RNASE4 APPL2 AKR1B1 APOF SELE ENO3 IDO1 CSF2RB QPCT PDGFRB SPOCK1 CLEC3B RILP SCAMP3 CD79B F2 GFRA3 FES EHBP1 IFNAR1 FABP9 IL12B PAXX DNPH1 CD8A MEGF10 PVR MERTK SERPINA1 EDN1 HBZ RNASE1 CST1 PEPD FOLR2 ART5 GHR DDAH1 RARRES1 ARL2BP CEBPB SCLY PDIA4 EPHB6 TNC IL17D PLSCR3 CSF3 CD83 CCL15 LCN15 CNTN5 ESYT2 DNM1 MTIF3 UROS CDH1 MMUT ITGAM KIR3DL2 TCN1 FCRLB GSTM4 SPINK5 CD5 OTOA DSG3 PTPRZ1 PCOLCE TMED8 ITIH3 OMD CEACAM6 FTCD SUSD2 C1QA ASRGL1 SOD1 GAL TBC1D17 PALM RNASE3 HSD17B14 TGFBR1 HPSE LGALS9 GDF15 IGSF9 ANKRD54 RSPO3 RAB44 CRACR2A RABGAP1L HGFAC ANXA4 PTK7 ADAMTS4 BST2 SUSD5 OCLN CPOX EHD3 FCRL2 CPXM1 DSC2 MMP3 TMSB10 GP6 GP1BA TPSD1 NSFL1C TGFB1 ELOA CTSS IFNG ESAM TGFBR3 GAS6 GZMA PRSS2 ADAMTS1 IL1RN CLPS TNFRSF9 RWDD1 CHGA PF4 IL18R1 AFP PTPRB SLAMF7 SERPINA11 MAMDC4 PCDH9 FGA PNMA1 SCN4B FOLR3 IGFBP6 SFTPA2 BNIP3L ALDH5A1 SLAMF8 VWF FOLH1 SSC4D SERPINA12 SELP RTN4IP1 PILRA NBL1 MMP9 PSMD9 DOC2B AMFR TPSAB1 CARHSP1 EDF1 RNASE6 APOH TMPRSS5 CAPS USP8 UBAC1 MTUS1 CELA3A INHBB NAPRT CERT1 ANPEP CD38 PCDH7 NRCAM ARSB COL28A1 PODXL2 IMMT LACRT IDUA LGALS1 AHCY APEX1 C9 CDHR5 SELENOP FAM3D CEACAM20 CFHR5 PROK1 SCARB2 IL18 GALNT5 SLC27A4 CFD YES1 SGSH THPO FASLG COL24A1 LILRA5 TMPRSS11D CCL5 PAG1 SLURP1 DBI TNFRSF17 ITGA2 PAMR1 RSPO1 DCC CA12 YOD1 CASP3 TIGIT EGLN1 BMPER MAP4K5 MEGF11 ENTPD6 CRYBB1 EPHA1 APOA1 PLA2G7 FBN2 AMN ECHS1 ACE LCN2 REEP4 PSRC1 ACADSB CD36 PTN ARG1 CD200R1 ANGPTL2 PRKG1 S100A3 SH2B3 SDC4 ADAMTS13 MRC1 MAP2 THY1 KLK4 ITGA5 CNTNAP2 ASGR2 CWC15 EZR APOC1 C5 MECR LSP1 JAM2 ATRAID CD276 NIT1 ANGPTL3 CD300C MYOM2 PEBP1 PTS LRRC25 UPB1 CES3 NPY CRYM TIMP3 MBL2 SIGLEC7 SOST NME3 HYOU1 SUMF1 NAGK MPO CD302 FKBP4 PM20D1 HDDC2 MDK ZBTB16 FABP5 IGSF21 PRDX3 CD46 ITGA6 GAS2 MAD1L1 MDH1 EGF CEP85 PXDNL OGFR SERPINB1 SNED1 RNASEH2A APOA2 TYRO3 IGF2R TLR3 FUCA1 TGFBR2 UNC5D CPTP CEP112 SEMA6C LAP3 GCLM IL18BP KLK8 DPT GPIHBP1 IL36R NCS1 PROCR AHNAK2 PFKFB2 PLEKHO1 AKR7L PRSS53 PLAU FGF21 HSPB6 RARRES2 CST7 NPHS1 MANF MMP1 OLFM4 CFHR2 FKBP7 BCHE IGFBP7 CXCL1 DNMBP SMAD3 KRT18 DRC8 TPP1 PDGFRA STX8 EFNA1 TPK1 PCDH12 CD160 CD59 CHI3L1 CKAP4 PGLYRP2 TLR4 VEGFC STC1 FAM3C GLB1 FUT3 PRKAB1 GCNT1 HMOX1 ADAMTSL5 CD84 NTRK2 CXADR RBM17 GC REN LAMP3 RBPMS2 NUDT2 KIR2DL2 HEBP1 PRTG ADAM23 CCL11 GMPR FCGR3B CASP10 CD34 TMPRSS15 CLEC14A CAPG GNPDA2 CEP170 LTBP3 VSTM1 CCL24 TYMP GPHA2 SWAP70 KLK15 GDNF GPR15LG RNF149 DOK2 TDP1 CCS LRRC38 DLK1 ANGPTL1 PGD CTSV SNAP29 GNPDA1 LAMB1 ADA2 KLRF1 PPP1R14D PSME2 CHAC2 CELA2A CSF1R SFTPD CASP8 PRND SIGLEC6 ADGRE5 AIF1L ALCAM CTSH TNFSF11 RET CETN3 KIR3DL1 FURIN TNFRSF10B TP53 TNFRSF12A RBP7 SCPEP1 RTN4R SRP14 STAB2 IMPA1 ADA IL10 ADH4 IL20RB HBQ1 TSPYL1 LY6D IL10RB IL12RB1 PYY DMP1 CPB1 LY96 JAM3 LILRB5 CCDC134 CD40 HDGFL2 CLEC7A CCL16 LPL CD28 GIPC3 PRTFDC1 FABP1 LILRA3 TNFRSF1A COL5A1 CRIP2 CCL25 AP3B1 EBI3 MSLN PKLR ENTPD2 FCGR2B F13B CD248 FGF5 LACTB2 B4GAT1 APRT VSIG10L TNFRSF21 GORASP2 PMVK CLIP2 AXIN1 INPP5D DCTPP1 GIMAP7 SEZ6L2 CLEC1A ACRV1 CLEC11A CCL19 DBN1 VASN SERPINB5 HS1BP3 GSTA1 ACADM PKD2 RLN2 ERMAP MARCO ENG UROD CA13 CRHBP RRM2B ICAM4 RNF43 ELN MIF LGALS7B IFNL1 CCL20 ADAM9 CD209 ANKMY2 TNFSF12 TYRP1 CD72 ST13 APOD FAM171B VNN1 KLK13 LGALS4 CXCL8 KLKB1 CD6 SLAMF1 ITGA11 NCAN CSF3R SNCA CHGB PLB1 CCL21 HNMT REG1A AARSD1 LATS1 CASP7 ECHDC3 FCRL5 SPON2 CES1 CKMT1B TPPP3 CRIPTO PTPRH C3 PHACTR2 SPINK2 GMPR2 CHRDL2 PTPRR CLU PRRT3 BCL2L15 SERPINI1 SDCCAG8 CST6 S100A11 MAP2K1 TIMD4 PECR PDCD5 PODXL GASK1A LRRN1 FDX1 CD164L2 GFRAL TGFB2 EREG PKD1 PAPPA HRC VGF PARD3 SPRR3 SPINK1 PON2 CD274 FSTL3 ANXA11 MMP8 SLMAP RNASE10 GALNT10 CA11 SCGB3A2 DNAJB1 B3GNT7 NOTCH1 FCRL1 MINK1 SPINT1 CTF1 TNFRSF19 LIFR AOC3 CCL17 SHBG LGMN CDON LIPF ALDH1A1 CEP20 PROS1 CDNF HSDL2 CD70 SELPLG ALDH3A1 ADAM15 CC2D1A TNFSF13B VIT VSIR DNAJB14 F10 CD22 ENPP7 ST3GAL1 MANSC4 SERPINE2 MEGF9 CPA4 IGFBPL1 SPAG1 SORCS2 ENTR1 WASF3 PDIA3 TMEM106A PPP1R14A FCER2 CXCL17 RPA2 IL36G HEG1 PSAP KIR2DS4 ADH1B PHLDB1 PGLYRP1 TSPAN15 ANGPTL7 GGT1 AOC1 EFCAB14 GRIK2 PCBD1 SDC1 KLRK1 AHNAK FGR TOR1AIP1 PPP2R5A RALY BGLAP GALNT7 GPRC5C PXN GSN SHMT1 GSTA3 CDC27 DPY30 PAEP GGACT NUDT16 IL17C FLT3LG GRHPR CDH5 TGFA CNTN3 VSTM2L PPCDC GGCT PPM1F VASH1 COL18A1 LYAR MME AZU1 NOMO1 CLEC12A NUMB ITGAV CALCA FKBP1B NXPH3 LHPP PRELP TNFRSF10C SIL1 DHRS4L2 NHERF1 EGFLAM KLK1 DSG4 CFHR4 PRDX5 FBP1 CD300LG CILP PRDX2 TBCC LYZL2 NMNAT1 LRCH4 C1orf56 CST5 HDGF DPP6 TBCA CXCL16 DRAXIN IQGAP2 CCL13 CRH PBXIP1 BCR CRISP3 BAIAP2 FCRL6 KLK6 AGR2 IGFBP2 CD33 TCN2 FABP6 PTH1R EPGN CXCL14 CLEC1B MCAM TBCB PLG SIGLEC10 WFIKKN2 PON1 F11 FARSA THBS4 BPIFA2 TAFA5 APOL1 TST CTSF PILRB SDK2 CHIT1 SCARA5 IGSF3 ENO1 FSTL1 DCTD BTN2A1 ROBO2 IL2RA CMC1 FST AHSP PTPRC TSPAN8 PRR4 HMCN2 NPC2 AMY1A CD80 ADAMTS16 FGFR4 FGL1 PLA2G4A SPARCL1 TNFRSF10A IL22RA1 CXCL9 SEZ6 TNN HYAL1 HIP1R CNDP1 OBP2B AHSG PLA2G1B CCDC80 CAMKK1 CNPY4 PTPRS RANBP1 OPLAH CRIM1 RPE TNFRSF13B CPA1 LEPR BTN1A1 CRELD2 ROR1 ASGR1 IGFBP4 ING1 FABP4 ABO FNDC1 SERPINF2 CPB2 IL1R1 IL34 CCN2 ACAA1 CXCL5 MXRA8 MOCS2 ITGAL SPINT2 ICAM3 SERPINA3 ERBB3 GP1BB WWP2 COL1A1 BDNF ADAMTS8 ADIPOQ HSPB1 APP HPGDS COL15A1 PON3 STX4 IL19 NPTXR LCAT TMEM132A BOLA1 MDGA1 PPME1 MAVS ICAM5 CALCOCO2 KLK12 TFRC PDIA5 FGFBP1 SMOC1 SPINT3 IL27 ADGRB3 GRAP2 ZFYVE19 CHL1 LRRFIP1 VTCN1 TLR1 IGFBP3 COL6A3

Column: 12967_2024_5363_MOESM1_ESM.xlsx-Table_S8-Table_S8_Causal_effect_of_gene_expression_level_in_blood_and_pancreas_tissue_on_pancreatic_cancer_risk_through_MR_and_SMR_methodology
Genes (13): ABO LIPN CHST11 STAMBP MAN2B2 HAGH FGFBP3 ELANE PTGDS CFD XXYLT1 PDIA5 APOM

Column: 12967_2024_5363_MOESM1_ESM.xlsx-Table_S12-Table_S12_Druggability_of_proteins_causally_associated_witih_pancreatic_cancer
Genes (12): HRG CHST11 HAGH CFD PTGDS PSG5 APOA5 ABO ELANE PCSK1 LINGO1 APOM
